Paper: PMC6212499 (part 2 of 2)
Gene lists read by software from the paper's tables and supplementary files (Rummagene). Names were converted to human gene symbols, whatever the organism studied; row order is not kept.

Column: 41598_2018_34639_MOESM11_ESM.xlsx-Sheet1-Unnamed_8
Caption: of 24 proteins that are highly likely regulated by N-terminal arginylation in mammals (Table **S13**)  Table S13
Genes (730): AANAT, ABR, ACADSB, ACTG1, ADAMTS18, ADCY8, ADGRA3, ADGRD1, AFAP1L2, AGO4, AGPAT2, AIM2, ALAS1, ALPK3, AMER2, ANKMY1, ANKRD17, ANKRD36, ANP32A, ANP32D, ANTKMT, ANXA2R, APOL1, ARC, ARFGEF3, ARHGAP20, ARHGEF1, ARHGEF35, ARHGEF5, ARID3B, ASB13, ASCL1, ASIC1, ASMTL, ATP10A, ATP2A1, ATPSCKMT, ATRNL1, ATXN3, AVL9, BCAM, BEGAIN, BEND4, BEX1, BHLHE22, BMS1, BOK, BTN2A1, BTN2A2, C10orf88, C15orf61, C19orf12, C19orf33, C1orf198, C2orf72, C9orf152, CACNG8, CAPRIN2, CARD8, CASTOR1, CATSPERT, CBX2, CBX4, CBX6, CBX7, CCDC146, CCDC149, CCDC78, CCDC85B, CCKBR, CCM2, CCND1, CCND2, CCND3, CD46, CDC25A, CDC25B, CDC42BPG, CDKN1C, CDKN2A, CEACAM18, CEACAM19, CEACAM5, CEBPA, CEND1, CENPX, CEP112, CES3, CFAP276, CFAP90, CGB3, CGB5, CGB7, CGB8, CHCT1, CHD1L, CHERP, CHFR, CHRNA4, CHTF18, CIDEA, CLCNKA, CLCNKB, CLEC2L, CLN6, CMTM8, CNGA1, CNIH4, CNKSR3, CPLX1, CPNE5, CRCP, CRPPA, CRTAP, CSHL1, CSNK1D, CTAGE4, CTAGE9, CTDP1, CTDSP2, CUZD1, CXXC1, CYB561, CYGB, CYP2B6, CYP2C8, CYP4Z1, CYREN, CYTH1, DBNDD1, DCAF4L1, DCAF4L2, DCXR, DDX60, DEAF1, DEPDC1, DEPDC1B, DEUP1, DGCR6, DGCR6L, DIAPH1, DIAPH2, DLG3, DLG5, DMRTA1, DMTN, DNAH1, DNAJB14, DNM1L, DPF1, DPY19L1, DUSP9, DYNC2I1, DYNLT2, ECEL1, EDN3, EFCC1, EFNA1, ELOVL2, EML1, EN1, EN2, ENGASE, ENPP1, EPHA1, EPHA2, EPHB4, EPOP, ERBB2, ERI1, ERMP1, ESPNL, F3, FAAP20, FAM177B, FAM221A, FAM32A, FAM9A, FANK1, FASN, FBLN1, FBRSL1, FBXL14, FBXO22, FBXO25, FBXW12, FCER2, FCN1, FCN2, FEM1B, FLII, FMR1, FN3K, FPR1, FPR2, FPR3, FSD1, FXYD4, FYTTD1, FZD8, G0S2, GALNT9, GALR1, GAREM2, GATA1, GATA2, GATA3, GBA1, GBP6, GCH1, GIMAP6, GINM1, GIPC3, GLIPR1L2, GNLY, GPAT3, GPC1, GPR135, GPR137, GPR139, GPSM3, GRAMD1C, GRAP, GRAPL, GRB7, GRID1, GRIN3B, GRK4, GRK5, GRK6, GTF2H4, GTSE1, GZMM, H1-7, HAPSTR1, HCN1, HCRTR1, HERC5, HES3, HEXB, HLF, HNRNPA0, HNRNPA3, HNRNPDL, HNRNPUL2, HOOK1, HRH3, HSD11B2, HSF5, HSFX1, HTR3D, IER2, IER5, IER5L, IFI27, IFI44L, IFT43, IGFBP7, IL12RB1, IL16, ILRUN, IMPDH1, INPP5F, INPP5J, IPO8, IQCN, IQGAP3, IQSEC2, IQSEC3, IRGM, ISYNA1, JADE2, JUND, KBTBD11, KCNG2, KCNK10, KDM2A, KDM2B, KDM5B, KDM5D, KHDRBS3, KIAA1614, KLHL2, KLHL21, KLRF2, KLRG2, LAMTOR5, LAT, LCN8, LDLRAD2, LHB, LHX3, LIAT1, LMBR1, LMO2, LPA, LRP3, LRP5, LRRC43, LRRCC1, LSM11, MAGEA11, MAGIX, MAP2K3, MAP3K10, MAP3K9, MAP7D1, MAPK7, MARVELD3, MBD3, MCTP1, MDGA1, ME1, MEIOC, MIDN, MINDY2, MKRN3, MMP2, MNX1, MPP1, MSI1, MSI2, MST1R, MTCL2, MTHFSD, MTMR7, MXD3, MXD4, MXI1, MXRA7, MYRF, N4BP2L1, NAF1, NANOS1, NCCRP1, NEDD4L, NEK6, NET1, NFAM1, NFXL1, NGB, NGEF, NHERF4, NID2, NMNAT1, NMNAT2, NOC4L, NOG, NOVA2, NPFFR1, NPHS2, NPM1, NR1I2, NR6A1, NT5C1A, NUAK1, NUBP1, NUBP2, NUDT14, NUTM2A, OCRL, OLAH, ONECUT3, OPRD1, OPRL1, OR10G3, OR10K1, OR10K2, OR11A1, OR11L1, OR12D3, OR13C2, OR13C5, OR1C1, OR1K1, OR1L4, OR1M1, OR1N1, OR1N2, OR2A2, OR2F2, OR2G6, OR2L13, OR2L2, OR2L3, OR2L8, OR2T12, OR2T27, OR2T33, OR2T8, OR2V2, OR4A15, OR4A47, OR4C12, OR4C6, OR4D10, OR4K13, OR4M2, OR5B17, OR5B2, OR5B3, OR5H1, OR5H14, OR5H15, OR6K2, OR6K3, OR7A17, OR7A5, OR7C1, OR7D2, OR7D4, OSBPL10, OSTM1, OXTR, P2RY6, PALM, PAOX, PAPSS1, PARVG, PASK, PATZ1, PCDHA4, PCDHB11, PCDHB12, PCDHB13, PCDHB16, PCDHB3, PCDHB8, PDC, PDE10A, PDE1B, PDE4A, PDE4C, PDE4D, PDXK, PGGHG, PGM5, PGPEP1, PHF21B, PHLPP1, PHYH, PHYHIPL, PI4K2B, PIANP, PIEZO1, PIP5K1C, PKLR, PKN3, PLEC, PLEK2, PLEKHA3, PLEKHG4, PLEKHG4B, PLEKHM2, PLG, PLGLB1, PLGLB2, PLK3, PLXNB3, PLXNC1, PNCK, PNPLA1, PNPLA7, PODN, POLI, POMK, PPCDC, PPP1R1A, PPP1R3G, PPP2R5B, PRAME, PREX1, PRKAG3, PRKX, PROP1, PRR20A, PRR20B, PRR20C, PRR20D, PRR20E, PSD3, PSME4, PTCH1, PTH2, PTPN1, PTPN12, PTPN9, PURG, PWWP2B, PXDNL, PYM1, RAMP3, RASEF, RBBP8NL, RBM10, RCAN1, RDH13, RELN, REPS1, REPS2, RFPL2, RFXANK, RGL3, RGS11, RHOXF2, RHOXF2B, RIC8A, RILP, RILPL1, RIMS4, RIN1, RIPK4, RIPPLY2, RIPPLY3, RNASEH2C, RNASEL, RND2, RNF213, RORA, RPN1, RPS6KA5, RPTOR, RPUSD1, RRM2, RTKN2, RTL8B, RTN4, RUNDC3A, S1PR5, SASH1, SCAF1, SCAF8, SCAND3, SCARF2, SCNN1A, SCPEP1, SETD1B, SH3TC1, SHBG, SHOX, SHOX2, SHROOM2, SIGLEC15, SIMC1, SIRPA, SKI, SLC12A2, SLC15A4, SLC17A7, SLC18A3, SLC22A12, SLC22A15, SLC25A34, SLC2A11, SLC2A14, SLC2A4RG, SLC2A5, SLC2A7, SLC30A3, SLC30A5, SLC35F2, SLC36A4, SLC38A5, SLC38A8, SLC44A2, SLC47A1, SLC50A1, SLC5A5, SLC66A2, SLC67A2, SLC6A20, SLC9A2, SLFN11, SLFN14, SMAD3, SMARCA1, SMIM24, SMTNL2, SNURF, SNX24, SNX32, SNX4, SNX7, SORCS3, SORT1, SOWAHC, SOX30, SPAG9, SPANXN1, SPANXN2, SPANXN3, SPANXN4, SPANXN5, SPATA31A1, SPATA31A5, SPATA31D1, SPEM2, SPON2, SRM, SRMS, SSTR5, STARD10, STEAP1B, STK11, STK4, STUM, SULT1A1, SULT1A2, SULT1A3, SULT1A4, SYCE2, SYNDIG1L, SYNGR1, SYNGR2, SYNGR3, SYNPO2L, TAF7L, TAS2R13, TBC1D10B, TBC1D26, TBC1D28, TBC1D4, TCEA1, TCEAL2, TCEAL5, TCEAL6, TDP2, TEKT5, TELO2, TESMIN, TEX29, TFAP4, TGFBR1, TGIF2LX, TGIF2LY, THAP4, THPO, TKT, TLX2, TMC4, TMEM145, TMEM14B, TMEM163, TMEM178A, TMEM201, TMEM202, TMEM38A, TMIGD3, TMPRSS9, TMUB2, TNFRSF10B, TNFRSF14, TNFRSF25, TNPO1, TPCN1, TPGS2, TPM4, TRAPPC5, TRIM24, TRIM4, TRIM60, TRIM61, TRPM2, TSACC, TSEN54, TSLIG3C, TTC28, TTC9, TTI2, TTK, TTLL12, TWIST2, UBA6, ULK1, ULK2, URI1, USP12, USP17L2, USP24, UTS2, VAV1, VAV2, VEZF1, VGLL1, VSTM2B, WBP1L, WDR24, WDR70, WIZ, WNT3, WRNIP1, WSB2, XAGE1A, XAGE1B, XCR1, XG, XKR3, YY1AP1, ZBED1, ZBTB35, ZBTB42, ZC3H14, ZC3H3, ZC3H4, ZMAT1, ZNF135, ZNF141, ZNF232, ZNF283, ZNF333, ZNF346, ZNF391, ZNF430, ZNF444, ZNF497, ZNF519, ZNF544, ZNF573, ZNF623, ZNF681, ZNF682, ZNF696, ZNF70, ZNF732, ZNF775, ZNF804A, ZNF837, ZSWIM4, ZXDA, ZXDB

Column: 41598_2018_34639_MOESM2_ESM.xlsx-wgene_human_031517_nterm_site_l-Gene_symbol
Caption: proteins identified in this analysis of mouse and human genomes are listed in Tables **S4**  Table S4
Genes (78): ACOT12, ADGRG5, AKAP8, APAF1, ARVCF, BARHL1, BTN2A2, CALHM3, CAMKK1, CCDC112, CCDC152, CCDC190, CCNA1, CDKN2A, CGNL1, CHUK, CTDSPL, DEUP1, DGKZ, ERP27, EZH1, FAM81A, FAT3, GABRA5, GARIN6, GCC1, GTF3C2, HIP1, IL13RA1, KCNA7, KCTD6, KLHL20, MAP7D2, MATN2, NCKAP5L, NFKB2, NHSL2, NR1D2, OR2W3, PDE5A, PHGR1, PHLDB1, PSMD10, PTPN23, RNF212B, SAMTOR, SCARF2, SH2D1B, SHROOM4, SKI, SLC10A1, SLC2A14, SLC31A1, SLC35A5, SLF1, SLFN13, SMIM10, SMIM10L1, SPATA31H1, SPHK1, SPMIP4, SPRY3, TBC1D24, TBCEL, TIMELESS, TIMM13, TIMM23, TIMM23B, TLX1, TMEM258, TNIP1, TOX4, TRIM42, TXNDC12, UNC93B1, USP3, ZBTB40, ZC3H12D

Column: 41598_2018_34639_MOESM9_ESM.xlsx-Sheet1-Gene_Name
Caption: breadth and strength of conservation to select 1024 candidates with an N-terminal MD (Table **S11**)  Table S11
Genes (1631): AANAT, AARS1, ABCB1, ABCB4, ABCC3, ABHD12B, ABHD6, ABR, ABTB1, ACACA, ACADSB, ACKR3, ACSL5, ACTB, ACTG1, ACTN1, ACTR2, ADA2, ADAMTS18, ADAMTSL2, ADARB1, ADCY8, ADGRA1, ADGRA3, ADGRD1, AFAP1L1, AFAP1L2, AFF2, AFF3, AGO4, AGPAT1, AGPAT2, AGPAT4, AICDA, AIM2, AIPL1, AK8, AKAP8, AKIP1, AKNAD1, AKR1C1, AKR1C2, AKR1C3, AKR1C4, AKR1D1, ALAS1, ALDH1A2, ALKBH8, ALLC, ALOX5AP, ALPK3, ALS2, ALX3, AMER2, ANAPC13, ANAPC7, ANKMY1, ANKRA2, ANKRD17, ANKRD23, ANKRD34B, ANKRD36, ANLN, ANP32A, ANP32B, ANP32D, ANTKMT, ANXA2R, AOPEP, APAF1, APBA3, APOB, APOL1, ARC, ARFGEF3, ARHGAP1, ARHGAP20, ARHGEF1, ARHGEF10, ARHGEF19, ARHGEF26, ARHGEF3, ARHGEF35, ARHGEF5, ARID3B, ARIH1, ARL2BP, ARL6IP5, ASB13, ASB14, ASB3, ASB4, ASB9, ASCL1, ASCL2, ASH2L, ASIC1, ASIC2, ASIP, ASMTL, ATF7IP, ATG4B, ATP10A, ATP11A, ATP13A3, ATP1A1, ATP2A1, ATP6V1A, ATPSCKMT, ATRNL1, ATXN3, AURKA, AUTS2, AVL9, AZI2, BAG5, BAMBI, BANF2, BAX, BBS7, BCAM, BCAT1, BCO1, BEGAIN, BEND4, BEX1, BHLHE22, BHLHE41, BICRA, BICRAL, BID, BLNK, BLTP1, BMS1, BMX, BOK, BRAT1, BRCA1, BRI3, BTN2A1, BTN2A2, BTRC, BUB1, C10orf88, C15orf61, C19orf12, C19orf33, C1orf198, C1orf54, C2CD2L, C2orf72, C3orf52, C4orf33, C5AR1, C6orf89, C8orf76, C9orf152, C9orf43, CABCOCO1, CACNA1G, CACNB4, CACNG8, CALD1, CALHM3, CALHM5, CALU, CAPN7, CAPRIN2, CARD8, CASP7, CASP8, CASP9, CASTOR1, CASZ1, CATSPER1, CATSPERT, CBLL1, CBR4, CBX2, CBX4, CBX6, CBX7, CCDC146, CCDC149, CCDC174, CCDC28B, CCDC78, CCDC85B, CCDC86, CCDC88C, CCDC91, CCKAR, CCKBR, CCM2, CCND1, CCND2, CCND3, CCR5, CCR7, CCR8, CCT7, CCT8L2, CD44, CD46, CDC25A, CDC25B, CDC42BPG, CDCA2, CDH15, CDK10, CDK16, CDK19, CDK20, CDK3, CDK8, CDKN1C, CDKN2A, CDYL, CEACAM18, CEACAM19, CEACAM5, CEBPA, CEND1, CENPN, CENPP, CENPX, CEP112, CEP57L1, CES3, CFAP276, CFAP299, CFAP46, CFAP90, CFAP97, CGB3, CGB5, CGB7, CGB8, CHCT1, CHD1L, CHERP, CHFR, CHMP1A, CHMP2A, CHRNA4, CHTF18, CIART, CIDEA, CIP2A, CLCF1, CLCN5, CLCNKA, CLCNKB, CLDND1, CLEC2L, CLN6, CMAS, CMTM1, CMTM8, CNDP1, CNGA1, CNIH4, CNKSR3, CNPPD1, CNPY3, COBL, COG7, COL17A1, COL5A1, CPLX1, CPLX2, CPM, CPNE5, CPNE8, CRCP, CREB3L1, CREB3L4, CREBL2, CRHR2, CRPPA, CRTAP, CRYAA, CRYAB, CSHL1, CSNK1D, CSNK1G1, CSNK1G2, CSRNP2, CTAGE4, CTAGE9, CTDP1, CTDSP2, CTDSPL, CTNNBL1, CTNND1, CTXN3, CUZD1, CXXC1, CYB561, CYGB, CYP2B6, CYP2C18, CYP2C19, CYP2C8, CYP2C9, CYP2F1, CYP3A43, CYP3A5, CYP3A7, CYP4Z1, CYREN, CYTH1, CYTH3, CYTH4, DBNDD1, DBNDD2, DCAF4L1, DCAF4L2, DCXR, DDX52, DDX60, DEAF1, DENND1B, DENND2A, DENND2C, DENND6B, DEPDC1, DEPDC1B, DET1, DEUP1, DGCR6, DGCR6L, DGKI, DIAPH1, DIAPH2, DIDO1, DISP3, DLG3, DLG4, DLG5, DMRTA1, DMTN, DNAH1, DNAJB14, DNAJC12, DNM1L, DNTT, DOK1, DOK3, DOP1B, DPF1, DPPA3, DPT, DPY19L1, DRD2, DSG4, DUSP9, DYNC2I1, DYNLT2, E2F5, EBF4, EBNA1BP2, ECEL1, EDA2R, EDN3, EFCAB12, EFCAB5, EFCC1, EFNA1, EFTUD2, EGFLAM, EGLN2, EIF2B1, EIF4ENIF1, ELK1, ELK4, ELOB, ELOC, ELOVL2, EMD, EML1, EML3, EML4, EN1, EN2, ENG, ENGASE, ENKUR, ENPP1, EPHA1, EPHA2, EPHA3, EPHB4, EPOP, ERBB2, ERCC1, ERI1, ERLN, ERMP1, ESPNL, ESR2, ESRRG, ETV1, ETV2, ETV5, EVA1B, EXD3, EXOC3L1, F3, FAAP20, FADD, FAM124A, FAM124B, FAM131B, FAM156B, FAM177A1, FAM177B, FAM221A, FAM32A, FAM9A, FANCI, FANK1, FASN, FAT4, FBLN1, FBRSL1, FBXL14, FBXO2, FBXO22, FBXO25, FBXO39, FBXO46, FBXO6, FBXW12, FBXW5, FBXW8, FCER2, FCN1, FCN2, FEM1A, FEM1B, FEM1C, FEZF1, FFAR1, FIGLA, FIZ1, FLI1, FLII, FMR1, FN3K, FOXO4, FPR1, FPR2, FPR3, FRMD1, FRMD8, FRMPD4, FSCN3, FSD1, FSD1L, FSIP1, FUT3, FUT5, FXYD2, FXYD4, FYTTD1, FZD8, FZR1, G0S2, G6PC2, GALNT9, GALR1, GAREM1, GAREM2, GAS6, GATA1, GATA2, GATA3, GATAD2B, GBA1, GBP6, GCH1, GCNA, GDAP2, GDF6, GDF7, GDI1, GDPD2, GEMIN4, GHR, GHRHR, GIMAP2, GIMAP6, GINM1, GINS2, GIPC3, GJB2, GJB3, GJB6, GLIPR1L2, GLRA2, GMIP, GNAS, GNLY, GOLGA3, GOSR2, GPAM, GPAT3, GPATCH2L, GPC1, GPC5, GPR135, GPR137, GPR139, GPR15, GPR152, GPR183, GPSM1, GPSM3, GRAMD1C, GRAP, GRAPL, GRB7, GRID1, GRIN3B, GRK4, GRK5, GRK6, GSPT1, GSPT2, GTF2E2, GTF2H2, GTF2H2C, GTF2H4, GTF3A, GTF3C1, GTPBP2, GTSE1, GZMM, H1-7, HAPSTR1, HCN1, HCN2, HCN4, HCRTR1, HELQ, HEMGN, HERC5, HERPUD2, HES3, HEXB, HIP1, HIVEP2, HIVEP3, HK1, HLF, HM13, HMGXB3, HNF4G, HNRNPA0, HNRNPA3, HNRNPDL, HNRNPH3, HNRNPUL1, HNRNPUL2, HOOK1, HOXA1, HOXA11, HOXB1, HRH3, HSBP1L1, HSD11B2, HSF1, HSF5, HSFX1, HTR1A, HTR1F, HTR2A, HTR3D, HTR5A, IER2, IER5, IER5L, IFI27, IFI44L, IFITM5, IFT27, IFT43, IGFBP7, IL12RB1, IL16, IL17B, IL2RA, ILDR2, ILK, ILKAP, ILRUN, IMPDH1, INHBB, INKA1, INPP5B, INPP5F, INPP5J, INPP5K, INSL3, INTS14, IPO11, IPO7, IPO8, IQCN, IQGAP3, IQSEC2, IQSEC3, IRGM, ISYNA1, ITGA11, ITIH1, ITPRID2, IWS1, JADE2, JUND, KASH5, KAT14, KATNIP, KBTBD11, KCNA10, KCNA3, KCNF1, KCNG2, KCNJ13, KCNJ15, KCNK10, KCNN3, KCNQ1, KDM2A, KDM2B, KDM5B, KDM5D, KHDC1, KHDC3L, KHDRBS3, KIAA0408, KIAA1614, KIAA1755, KIFC1, KLF11, KLF6, KLF7, KLHL13, KLHL2, KLHL21, KLHL28, KLHL41, KLRB1, KLRC1, KLRF2, KLRG2, KMO, KMT2D, KPNA5, KRT20, KXD1, LAMTOR5, LANCL3, LAPTM5, LAT, LCN8, LCORL, LDAH, LDLRAD2, LDLRAP1, LEKR1, LFNG, LGR5, LHB, LHX3, LIAT1, LIMCH1, LIMD1, LIX1, LMBR1, LMO2, LMX1B, LPA, LRP3, LRP5, LRRC14B, LRRC43, LRRC56, LRRC61, LRRCC1, LRRFIP1, LRRIQ1, LSM11, LTBP1, MAB21L4, MADCAM1, MAGEA11, MAGIX, MAMLD1, MAP1A, MAP2K3, MAP3K10, MAP3K2, MAP3K3, MAP3K9, MAP4K1, MAP7D1, MAPK7, MAPKAPK3, MARCHF6, MARVELD3, MAS1, MAST3, MAST4, MASTL, MBD3, MCM10, MCM6, MCRS1, MCTP1, MCTP2, MCUR1, MDGA1, ME1, MED15, MEIOC, MEIS2, MEOX1, MIB2, MIDN, MIER1, MINDY2, MINDY4, MISP, MKRN3, MLLT1, MMP2, MNAT1, MNX1, MOB4, MORC1, MPP1, MRGPRX1, MRGPRX2, MRGPRX3, MRGPRX4, MRTFB, MS4A2, MS4A5, MSGN1, MSI1, MSI2, MST1R, MT1B, MT1X, MT2A, MT3, MT4, MTBP, MTCL2, MTHFSD, MTMR3, MTMR7, MVB12A, MXD3, MXD4, MXI1, MXRA7, MYC, MYCL, MYF5, MYO10, MYRF, N4BP2L1, NAF1, NANOS1, NAPA, NAPB, NAPEPLD, NAT1, NAT2, NCCRP1, NCK1, NCOA7, NDRG3, NEDD4L, NEGR1, NEK3, NEK5, NEK6, NEK7, NET1, NEXMIF, NFAM1, NFE2L2, NFIA, NFIC, NFRKB, NFXL1, NGB, NGEF, NHERF4, NID2, NIF3L1, NIN, NINJ1, NINL, NIPAL3, NKX6-2, NLRP6, NMNAT1, NMNAT2, NOC4L, NOG, NOVA2, NOXRED1, NPAS2, NPBWR1, NPFF, NPFFR1, NPHS2, NPM1, NPNT, NPY5R, NR1I2, NR3C1, NR5A1, NR6A1, NRGN, NSD1, NSD3, NT5C1A, NTRK3, NUAK1, NUBP1, NUBP2, NUDT14, NUDT22, NUP107, NUP93, NUTM2A, OAS3, OCRL, OGFR, OLAH, OLIG2, ONECUT3, OPALIN, OPRD1, OPRK1, OPRL1, OPRM1, OR10G3, OR10K1, OR10K2, OR11A1, OR11L1, OR12D3, OR13C2, OR13C5, OR14I1, OR1C1, OR1D2, OR1K1, OR1L4, OR1M1, OR1N1, OR1N2, OR1Q1, OR2A2, OR2AT4, OR2F2, OR2G6, OR2L13, OR2L2, OR2L3, OR2L8, OR2T12, OR2T27, OR2T33, OR2T4, OR2T8, OR2V2, OR2W3, OR4A15, OR4A47, OR4C12, OR4C6, OR4D10, OR4E2, OR4F16, OR4F21, OR4F3, OR4K13, OR4K14, OR4L1, OR4M2, OR5AR1, OR5B17, OR5B2, OR5B3, OR5H1, OR5H14, OR5H15, OR5W2, OR6K2, OR6K3, OR6N1, OR6N2, OR7A17, OR7A5, OR7C1, OR7D2, OR7D4, OSBPL10, OSBPL7, OSTM1, OTUD6A, OXR1, OXTR, P2RY6, PALM, PAOX, PAPSS1, PARN, PARP6, PARP9, PARVG, PASK, PATE1, PATZ1, PAX2, PAX5, PAXX, PBX1, PBX3, PCBP1, PCBP2, PCDH11X, PCDH9, PCDHA4, PCDHA8, PCDHB11, PCDHB12, PCDHB13, PCDHB16, PCDHB3, PCDHB8, PCTP, PCYT1A, PDC, PDCD4, PDE10A, PDE1B, PDE4A, PDE4C, PDE4D, PDE9A, PDLIM7, PDS5A, PDXDC1, PDXK, PDZD11, PEX11A, PFKP, PGBDF, PGGHG, PGM3, PGM5, PGPEP1, PHACTR2, PHACTR3, PHF13, PHF14, PHF21B, PHLDB1, PHLPP1, PHOX2A, PHRF1, PHYH, PHYHIPL, PI4K2A, PI4K2B, PIANP, PIEZO1, PIP5K1C, PITX1, PIWIL2, PKLR, PKN3, PLAT, PLCD1, PLEC, PLEK2, PLEKHA3, PLEKHG4, PLEKHG4B, PLEKHG5, PLEKHM2, PLG, PLGLB1, PLGLB2, PLK3, PLS3, PLXNB3, PLXNC1, PMEL, PNCK, PNPLA1, PNPLA7, POC1A, PODN, POLD1, POLI, POLL, POLR1B, POLR2E, POLR2K, POLR3B, POMGNT1, POMK, PPCDC, PPP1R12B, PPP1R13L, PPP1R1A, PPP1R1B, PPP1R3F, PPP1R3G, PPP2CB, PPP2R3A, PPP2R3C, PPP2R5B, PPP4R2, PRAME, PRDM10, PRELID2, PREPL, PREX1, PRKAG3, PRKCZ, PRKX, PROP1, PROSER1, PRPF18, PRR12, PRR20A, PRR20B, PRR20C, PRR20D, PRR20E, PRRX2, PSAT1, PSD3, PSMD14, PSME3IP1, PSME4, PTBP1, PTBP2, PTBP3, PTCD1, PTCH1, PTF1A, PTGES2, PTH2, PTPN1, PTPN12, PTPN22, PTPN3, PTPN9, PTPRK, PURG, PWWP2B, PXDNL, PXN, PYM1, QNG1, QPRT, RAB12, RAB18, RAB37, RABGAP1, RACGAP1, RAD18, RAI2, RALGPS2, RAMP3, RAP1GDS1, RAPGEF1, RARS1, RASAL3, RASEF, RASSF2, RBBP8NL, RBCK1, RBM10, RBM45, RCAN1, RDH13, REEP1, REEP6, RELA, RELN, REPS1, REPS2, RFC1, RFPL2, RFXANK, RGL3, RGS11, RHOBTB1, RHOBTB2, RHOF, RHOXF2, RHOXF2B, RIC8A, RIC8B, RILP, RILPL1, RIMS4, RIN1, RIOK1, RIOK3, RIPK4, RIPPLY1, RIPPLY2, RIPPLY3, RIT1, RMND5A, RNASEH2A, RNASEH2C, RNASEL, RND2, RNF213, RNF220, RORA, RORC, RPAP3, RPF2, RPN1, RPS28, RPS6KA2, RPS6KA5, RPTOR, RPUSD1, RRBP1, RRM2, RSPH9, RTKN2, RTL8A, RTL8B, RTL8C, RTN4, RTP5, RUNDC3A, RUSC2, RXRA, S1PR5, SAAL1, SASH1, SATB1, SC5D, SCAF1, SCAF4, SCAF8, SCAND3, SCARF2, SCGN, SCN11A, SCNN1A, SCOC, SCPEP1, SDR42E1, SDSL, SEC61G, SECISBP2L, SENP7, SENP8, SEPTIN12, SERPINB10, SERPINB12, SERPINB13, SERPINB5, SERPINB6, SETD1A, SETD1B, SETD7, SF3A2, SFT2D2, SFTPC, SGCZ, SGMS2, SGTA, SH2D1A, SH2D1B, SH3BP5, SH3GLB2, SH3RF1, SH3RF2, SH3TC1, SHANK3, SHBG, SHC1, SHOX, SHOX2, SHROOM2, SIGLEC15, SIMC1, SIRAL2, SIRPA, SKA3, SKI, SLC10A4, SLC12A2, SLC15A4, SLC17A7, SLC18A3, SLC19A2, SLC22A12, SLC22A15, SLC24A2, SLC25A24, SLC25A26, SLC25A34, SLC25A35, SLC25A40, SLC25A47, SLC26A5, SLC26A6, SLC2A11, SLC2A14, SLC2A4RG, SLC2A5, SLC2A7, SLC30A3, SLC30A5, SLC35B2, SLC35F2, SLC36A4, SLC38A4, SLC38A5, SLC38A8, SLC39A9, SLC41A3, SLC44A2, SLC47A1, SLC50A1, SLC5A5, SLC5A8, SLC66A1, SLC66A2, SLC67A2, SLC6A12, SLC6A13, SLC6A14, SLC6A20, SLC6A5, SLC9A2, SLC9A6, SLCO1B1, SLCO1B3, SLCO1C1, SLCO5A1, SLFN11, SLFN14, SMAD3, SMAD4, SMAD7, SMARCA1, SMIM24, SMIM3, SMTNL2, SMYD4, SNAP23, SNAPC4, SNCA, SNCB, SNCG, SNRNP25, SNRPB2, SNTG1, SNURF, SNX24, SNX25, SNX32, SNX4, SNX7, SOCS5, SORCS3, SORT1, SOWAHC, SOX30, SP1, SPAG9, SPANXA1, SPANXA2, SPANXC, SPANXD, SPANXN1, SPANXN2, SPANXN3, SPANXN4, SPANXN5, SPATA16, SPATA31A1, SPATA31A5, SPATA31D1, SPATA7, SPDYE2, SPEM2, SPHKAP, SPNS1, SPON2, SPRTN, SPRY3, SPTAN1, SPTSSB, SPTY2D1, SREBF1, SREBF2, SRM, SRMS, SRRM1, SSTR2, SSTR3, SSTR5, ST13, ST18, STAMBPL1, STARD10, STARD5, STARD6, STEAP1B, STIM1, STK11, STK24, STK4, STOML3, STPG4, STRN, STRN3, STUM, SULT1A1, SULT1A2, SULT1A3, SULT1A4, SUN1, SV2B, SVBP, SYCE2, SYCE3, SYNDIG1, SYNDIG1L, SYNGR1, SYNGR2, SYNGR3, SYNPO2L, SYNPR, TACR1, TADA2A, TAF11, TAF1B, TAF1C, TAF1D, TAF7L, TANK, TAS2R13, TAT, TBC1D10B, TBC1D24, TBC1D26, TBC1D28, TBC1D3, TBC1D3B, TBC1D3G, TBC1D3H, TBC1D4, TBCCD1, TBCEL, TBP, TBPL1, TCEA1, TCEA2, TCEAL1, TCEAL2, TCEAL5, TCEAL6, TCEANC2, TDP2, TEF, TEK, TEKT5, TELO2, TENM3, TENM4, TES, TESK2, TESMIN, TEX22, TEX29, TFAP4, TFPI2, TGFBR1, TGIF1, TGIF2LX, TGIF2LY, TGM7, THAP4, THPO, TIMELESS, TIMM10, TIMM8A, TIPE1, TKT, TLK1, TLX2, TM6SF2, TMC4, TMEM129, TMEM145, TMEM14A, TMEM14B, TMEM150C, TMEM163, TMEM178A, TMEM201, TMEM202, TMEM38A, TMEM38B, TMEM91, TMEM94, TMIGD3, TMPRSS4, TMPRSS9, TMUB2, TNFRSF10B, TNFRSF14, TNFRSF25, TNFSF11, TNFSF13B, TNFSF8, TNP2, TNPO1, TNPO2, TNRC18, TNS2, TOM1, TOR4A, TOX2, TOX3, TP53BP1, TP53BP2, TPCN1, TPD52, TPD52L2, TPGS2, TPM1, TPM2, TPM4, TRABD, TRAPPC5, TRIM13, TRIM24, TRIM37, TRIM4, TRIM43, TRIM47, TRIM60, TRIM61, TRIM64B, TRIM68, TRIP10, TRIP13, TRMT9B, TRPM2, TSACC, TSC22D3, TSEN54, TSLIG3C, TSPYL2, TSSK1B, TSSK2, TTC14, TTC21B, TTC28, TTC39B, TTC9, TTI2, TTK, TTLL10, TTLL12, TWIST2, TYW1, TYW3, UBA6, ULK1, ULK2, UNC93A, UPK3BL1, UQCC3, URAD, URI1, USF2, USH1C, USP12, USP17L2, USP24, USP35, USP38, USP43, USP49, USP6, UTS2, UVSSA, VANGL1, VAV1, VAV2, VEZF1, VGLL1, VIP, VPS16, VPS36, VSIG10L, VSTM2B, WASHC3, WBP1L, WDHD1, WDR24, WDR55, WDR70, WDR73, WEE1, WIZ, WNT16, WNT3, WRNIP1, WSB2, WWC3, XAGE1A, XAGE1B, XCR1, XG, XKR3, XKRX, XPOT, XRCC3, YAP1, YIPF7, YWHAE, YWHAZ, YY1AP1, ZBED1, ZBTB16, ZBTB17, ZBTB2, ZBTB25, ZBTB34, ZBTB35, ZBTB42, ZBTB48, ZBTB49, ZBTB5, ZC3H14, ZC3H18, ZC3H3, ZC3H4, ZC3H8, ZDHHC4, ZFAND4, ZFY, ZFYVE16, ZFYVE28, ZGPAT, ZMAT1, ZMYM2, ZMYM3, ZNF10, ZNF100, ZNF101, ZNF135, ZNF136, ZNF14, ZNF141, ZNF232, ZNF283, ZNF326, ZNF333, ZNF346, ZNF391, ZNF415, ZNF430, ZNF431, ZNF44, ZNF440, ZNF441, ZNF444, ZNF497, ZNF519, ZNF544, ZNF555, ZNF556, ZNF563, ZNF564, ZNF567, ZNF57, ZNF573, ZNF579, ZNF623, ZNF627, ZNF669, ZNF670, ZNF681, ZNF682, ZNF696, ZNF70, ZNF707, ZNF709, ZNF711, ZNF732, ZNF77, ZNF775, ZNF791, ZNF8, ZNF804A, ZNF823, ZNF837, ZNF844, ZSWIM4, ZXDA, ZXDB, ZXDC

Column: 41598_2018_34639_MOESM6_ESM.xlsx-Sheet1-ABHD16B
Caption: and MC sequences in mammals. This analysis revealed 1,485 proteins, listed in the Tables **S8**  Table S8
Genes (61): ACTA1, ACTA2, ACTC1, ACTG2, ADAMTS17, AGO3, AHNAK2, AK5, ALS2CL, ANKRD29, ASNS, ASNSD1, ATXN7L1, CDH2, CTU2, DUSP26, DYNLL1, EXT2, FABP4, GAS2, GDA, GFPT2, GJC3, GPR22, GPX1, GSG1L, HOXD12, HRK, IL38, IP6K1, IRF8, JUNB, KPRP, KRTAP12-2, LHFPL2, LYL1, LYPLA2, MTPN, MYL6, OR11H12, PDP1, PTCHD4, RGS16, RGS4, RGS5, SLC35E4, SLC39A12, SRR, STC2, SUSD6, SYNPR, TAF3, TEX19, TLE5, TM4SF4, TMEM168, USP34, VARS2, VDAC3, XRCC2, ZFAT
